Source: Rummagene, which extracts columns of genes from supplementary tables. Genes are given as human symbols even where the study used another organism, and not in the table's order.

Genes (7): CLDN1 CLDN4 GAPDH OCLN TJP1 TJP2 TNF
Column: cimb-48-00032.nxml-Table_2-Gene_Name

Paper: PMC12839834
